Gene lists read by software from the paper's tables and supplementary files (Rummagene). Names were converted to human gene symbols, whatever the organism studied; row order is not kept.

Genes (13): AEBP2 AGO1 ATP5F1A ATP5F1E ATP5MF ATPAF2 INO80 MTERF3 MTERF4 NFRKB PPP1R10 RMND1 YEATS4
Column: msb0010-0734-sd9.xls-DEFINITIVE_NEGATIVES-Unnamed_4
Caption: Supplementary Table S4

Paper: PMC4265055
